Paper: PMC12288972
Gene lists read by software from the paper's tables and supplementary files (Rummagene). Names were converted to human gene symbols, whatever the organism studied; row order is not kept.

Column: jciinsight-10-191463-s223.xlsx-Figure_2-Unnamed_3
Genes (12): CXCL10, IL5, VEGFA, LIF, IL6, CCL2, IL2, CCL5, CALCA, IL9, CXCL9, IL4
